Gene lists read by software from the paper's tables and supplementary files (Rummagene). Names were converted to human gene symbols, whatever the organism studied; row order is not kept.

Genes (5): MID1, QPCT, FOXP1, CS, STS
Column: IJOrtho-48-289.pdf-1-Diagnosis

Paper: PMC4052029
